Paper: PMC5410061 (part 1 of 13)
Gene lists read by software from the paper's tables and supplementary files (Rummagene). Names were converted to human gene symbols, whatever the organism studied; row order is not kept.

Column: 12864_2017_3719_MOESM5_ESM.xls-Gene-Supplemental_Data_3_Nucleus-related_genes_in_PeakStop
Caption: PeakStop subgroup. We found that most of these genes encode transcription factors (Additional file **5**)  data 3. Nucleus-related genes in PeakStop and GO enrichment. (XLS 1428 kb)
Genes (267): MSANTD4 ZBTB22 SAP30BP PEX14 ANAPC7 LRRC32 SIRT7 LARP4B GLYR1 BHLHE40 ABL1 MUL1 GAS2L1 CCAR2 DEDD2 ZNF276 CWC22 OTUD7B LDB1 FTSJ3 N4BP1 SIAH2 TOR1B CBX4 NIBAN2 RBM15B SIN3A HOXD4 EHD1 MEX3D MAFK CREBBP NSD2 DDX42 NSUN2 ARID1B ESS2 ADRB2 SRSF4 MICAL3 SSU72 SPRED2 CTIF SIX2 ELOA KAT6B FOXK1 ING1 KDM5C SP1 HDAC4 TRIM68 CREB1 CDC42BPA GADD45GIP1 SETX C19orf47 TMA16 PINX1 AP5Z1 KAT6A HTATSF1 KMT2D TBL1Y BNIP1 LARP6 USP10 ATXN7L3 SSH1 AMOTL1 UBP1 ZNF496 CHD2 POGZ NPLOC4 TACC2 NIPBL NELFCD POLE3 C1orf174 ZNF174 MEOX2 POLR1G ERBB2 ZNF281 AP5S1 GALNT1 KIRREL1 KCTD10 ZNF703 ATP9A EMSY LUC7L RREB1 RALGDS CHMP1A TGIF1 DNAJC3 SMAD2 MBD3 PHF13 MECP2 TARBP2 POLR3E NUDT1 PPP1R26 TOR1A ZFTRAF1 ZNF202 WDR4 ACIN1 FITM2 DYRK2 ETV3 LYN SNRNP70 PTOV1 NXN RUNX1T1 SUPV3L1 NSRP1 PNKP ZGPAT RSF1 CHTOP TENT4B FBXW7 ADNP DAB2IP BTBD7 STX17 RGS3 EXOSC4 IKBKG RPS6KB1 NOSIP MEGF8 ZNF438 ZHX2 PLCG1 ZRSR2 SMO MED11 ZNF576 SIN3B GALNT2 WDR55 PYM1 UROD ZBTB17 E4F1 UBE2O WIPI2 DDX31 MED1 TEN1 NOL9 RNF4 TRAF6 LMO2 ASRGL1 DDX21 MED9 REXO4 LARP1 ZBTB2 ENG DGKZ SMUG1 CHD9 IRF2BPL NUP62 EN1 POLR1B VPS26C STX16 NR2F1 GPER1 CLEC3B ASXL2 GLIS2 FOXO1 PRDM4 DEAF1 PER1 RABL6 CTBP2 ERG MLXIP CDCA4 SCAF4 ING2 FOXK2 RBM38 C2CD2 BCAR1 UVRAG HOXA6 PIAS4 PEG3 GATAD2A MAF1 WTAP RPRD2 PEAK1 FZR1 FAM20B GADD45B CHERP ATF5 TAF5L TRIM21 PTPN1 RRS1 DUSP10 WDFY1 IP6K1 ZBTB43 HLX BMP4 PNN NUBP2 MRTFA USP4 HIVEP2 CDK13 MRTO4 TAL1 FBXO32 P3H1 ITGB1BP1 SPPL3 CD40 NSD1 NUAK1 MAFB TFE3 NTMT1 RRP15 KMT2A DDX20 NET1 ETS2 WRNIP1 HOXD8 JADE2 OSBP YAP1 CHD7 ZNF366 TOE1 NFKBIL1 EXT2 SH3PXD2A MAGI1 TAB1 ZNF598 CHMP6 ESRRA GATA2 TADA2B BHLHE41 MAML1 NARF JADE1 RBPJ ZBTB34

Column: 12864_2017_3719_MOESM8_ESM.xlsx-WB_peak_related_genes-Unnamed_9
Caption: peaks representing approximately 5,500 ~ 6,000 expressed genes among the three breeds (Additional file **8**)  data 6. m6A peaks and related genes in among three breeds. (XLSX 2851 kb)
Genes (1198): NDUFA10 MRFAP1 G0S2 TRMT6 SLCO3A1 PPP1CA ARPP19 PELO TERF2IP CAVIN3 C1orf50 PQBP1 WHAMM PPP1R3F PENK ARRDC2 KIFAP3 STK25 SOD2 PM20D2 NDUFC1 CLN8 AHCYL2 FH MYBBP1A NFAT5 XIRP1 NDFIP2 SRF RSPRY1 TERF1 SLC25A28 TRIR RWDD4 IDH3B ACTN4 SLC16A3 TGFBRAP1 INO80C COQ8A MAN1A1 HTATIP2 PSME3 DUSP1 MAP4 TSR2 CHMP4B CFAP298 DECR2 PHB2 STX4 OGA ZNF830 ZBTB44 CHMP1A HSPB3 DDX54 UBE2QL1 PCDH7 AIDA SRSF6 SUDS3 ARAF DBI UBALD1 KBTBD4 NR3C1 ADPRHL1 PNN SNRNP35 PSMD6 BDNF NOLC1 SLC10A3 PNO1 AK1 CHST7 BBLN CRLS1 SMAD6 SMG5 GSTK1 LENG1 NAA38 DIAPH1 CDC37 MED9 SERTAD1 IRGQ TNRC18 USF1 ZKSCAN5 AIP MRPL15 HRC POLG PLCD1 PLPP7 TRAM1 PCCB TRAPPC5 LZTS2 SUMO3 ROCK1 ZNF672 PHOSPHO1 PET100 CPOX KAT5 APP STX16 XTBD1 POLDIP2 PMVK ERLEC1 S100A16 ATP6V1F PSMD2 UPF2 PPM1A MRPL3 SMARCD2 ZNF609 AP5B1 SPNS1 MIEN1 DESI2 VAMP8 FAM174A CACFD1 DNAJB2 FSD2 KLHDC2 MCRIP2 ANO5 PRADC1 C1orf115 ALKBH7 GALNT15 RNF19B BORCS6 PFKFB3 CLEC14A BAG5 DHX32 GPS2 CMAS BRMS1 HYAL2 NXT1 NQO1 PI4KB DDX23 MTMR14 FIBP MYH7B CIB1 MAPK8IP3 TMEM134 ALDH6A1 ADI1 ATRN SRP68 MACROH2A1 ZBTB9 QRICH1 RBM38 SIX4 WSB1 B3GAT3 REXO2 CDK12 MLEC PLIN4 NIM1K ZBTB7A RAB9A LAMB2 ANGPTL2 MYLIP SHISA2 RCC1L RARA ECHS1 PPM1B EIF4A3 ELP4 RPS6KB1 MYOD1 MAP3K11 EIF2B2 NDUFAF1 PPP1R3B CRAMP1 EP300 TIMM29 KCTD12 FDX2 CDKN2D KTI12 GPANK1 EIF1AX CXXC5 MRPL38 ZNHIT6 PIP5K1A DEPP1 ELOB TIMM21 SART1 PRXL2B LAS1L WDR24 DNAJB11 INSYN1 SETD3 FAM32A TXNDC15 RHOB SLC38A3 ZFYVE1 DNAJC14 CLPX GAMT ANKRD40 STRBP MID1IP1 CAPNS1 ANGPTL1 MPLKIP UBE2A UROS CPD SGPP1 FN3K ACADL RILPL2 ACTR2 ZNF524 RAB10 CHD8 SAP30L ZNF75D FBXO31 CREBZF CHORDC1 DUSP7 HSPA2 PGF GPRC5B IGFBP7 MAN1C1 SPCS1 MRPL40 DDX51 COPS9 ZRANB1 GET1 PPP1R14B CHD4 ATXN7L3B KCNB1 KLHL33 DEK CTXN3 CCDC6 DHX29 SOCS2 CLU CEBPG FBN1 CREG1 TPRG1L ARL1 ABHD17B YWHAG BET1 CD83 GYS1 CHD7 RILPL1 MGAT1 RNF5 YTHDF2 SUGT1 GNG10 MAP2K7 MSL2 N4BP1 NUS1 COA3 PRSS23 DRAP1 ABHD17A FAM53B TRIM44 ATP5IF1 UBE2H UQCC3 MCCC1 HNRNPU HSF2BP SEC63 MGAT2 MON1A THRA PERM1 GSTO1 RPN1 CNRIP1 RAD23B MRPL36 JAG2 EDEM3 C1QA UBTD1 IKBIP KDM5C BNIP3 PSMD7 THAP7 PARP1 RPP38 MMP11 SPAG7 MAPKAPK5 SFSWAP UBXN1 RAB35 DHX36 ETF1 DHRS11 FGL2 SAFB2 ABL2 TFIP11 NMRAL1 ARK2N TMEM204 FOXO4 C19orf53 RCN2 CUL4A PPP2R5B UBE2K PRDX4 SLC25A4 ITPRIP TINF2 SF3A3 FAM8A1 TRAPPC12 TSC22D1 ZBTB47 PGRMC2 NOSIP NADK2 EMC4 KCNN1 RBBP7 ARF6 PLEKHF1 DHRS4 GATAD2B HEXIM1 EXOSC7 PPP4R3A PPP1R14C SLC2A12 ZNHIT2 FSCN2 ATOH8 VPS13A THBD CA3 EIPR1 MIB2 EDF1 KLF13 TSLIG3C MTF1 NUDT4 ERAL1 ZNF839 ANAPC11 GCLM MTDH ANTKMT UTP18 ACY1 LNX2 ZNF22 GPT UQCC4 GPRC5C C9orf78 KLF4 CDC42EP1 RXRG MORF4L1 NME3 HMGN4 DGCR8 HSPH1 ACSS2 PRMT1 ACADS COX6A2 HSF1 NOP16 TMUB2 RANBP1 AEN PFN1 KLHL40 URI1 CREB3 FARSA PDCL3 PDCD5 LMNA TMEM47 SCN1B DAZAP1 TRIM26 CLCN1 KLF9 CCDC61 SAP18 PRDX5 TMEM115 EMC10 EPM2A DCPS PPP1R12C BAHD1 CACNG6 PREB USP21 FKRP JAGN1 REX1BD TUBGCP6 SENP8 TAF11 ZSWIM8 UBALD2 SLC44A2 DMPK NSMCE3 TST MSL1 C2orf42 DPY30 CARNMT1 ZXDC LMOD2 BACE1 SF1 COA4 RNF7 EHD2 RAPSN MRPS24 RALBP1 AAR2 PRKRA FOXN3 TPM3 TRMT2A GLRX5 ECSIT CAAP1 C1orf74 RITA1 ATG4D PRPF19 KHK PTPN1 PAIP1 ZFAND2B TBCB UFC1 WSB2 GYPC KLHDC8B DUSP10 HSPB8 PCBP4 TPM2 CHCHD1 SLCO5A1 SERP1 THOP1 SCAF4 ZNF697 PPT2 FKBP2 AKT2 AK2 GAB1 CBR4 CTSC CALU PNMA1 TSPYL2 MPHOSPH8 TNNT1 HERC1 ARGLU1 RILP ARCN1 CALM1 CHST14 TNIP1 HNRNPAB SMYD2 DARS1 TIMM13 EID1 FBXO32 CCDC124 TOR1AIP1 GATAD2A TADA2B PIGQ SLC25A20 PDHX MTCH1 PDAP1 SCCPDH FUS NR2F6 SFT2D3 CAMK2D KLHL21 RAB22A TMEM160 ATP1B4 ADCK2 TAMALIN PRKACA NFATC1 MTX2 EVI5L SCAMP3 MYBPH ALG2 UBE2Z NTHL1 OSR2 CD164 WIPI2 TM6SF1 PPP1R16A SCAND1 HSD17B8 TCEAL8 CST6 TNRC6C REPIN1 CCNDBP1 IKBKG SAT2 C8orf82 ZNF316 HPS4 ZBTB11 LRCH3 PUM1 PTPMT1 RAB28 PRMT5 IRS1 YAP1 UCP3 APBB3 NFKBIB CFD GNPAT CPEB3 DPCD HCFC1 ZFP36L2 MAPK14 CLIC5 MUL1 GASK1B MRPS7 SYAP1 E2F6 API5 SLC41A1 AMIGO1 ACBD6 SAE1 RTN3 MAGEH1 ZNF768 NANOS1 AQP11 P2RY1 COX17 TCF15 PURA MDK SRRM2 NAA50 AMOT ZBTB18 ILRUN TEX2 ZNF428 MAPKAPK2 NOTO SMARCB1 ARPC5L SLC2A4 CSNK1G2 SRSF11 KLHL30 NR2F2 PXDC1 RRAGC EMC9 ABCF3 SPTSSA EHBP1L1 SOD3 MAP3K14 SPRY2 COPS8 LMTK2 KCNJ11 OAZ2 NDUFA8 TCP1 DEAF1 SERTAD3 NDUFB8 AKIRIN1 GRB2 CIRBP BCKDHB MED17 SNX21 NOP14 FZD7 PPP1R3G RAB24 SMAP2 TSC22D2 E4F1 GADD45GIP1 NAA15 RARRES2 GLRX3 RUSC2 EMC8 SSU72 NPEPL1 BMPR2 RIC8A CC2D1A SART3 HSP90B1 HSF4 MAF1 PARP3 TENT5C MBNL2 CNTFR TBC1D10B SLC16A5 LEMD2 SNRNP70 FBRSL1 RNASEH2A JMJD6 B3GALT4 JUNB VIM NDUFS6 UBA1 TMA7 CACYBP NUP62 LRRC47 KIAA2013 NOP53 GRN SMAD2 UPRT BCAS2 PTOV1 ZBTB48 PKD1 RBM8A SNRK USP38 MAX EFNB2 HNRNPUL1 IPO9 ZNF239 LRRC20 HINT3 METTL21A RNASEH2C VWA1 CXCL12 SCO2 ATG3 BRIX1 UQCRQ FLNC MAP1LC3B MRPS26 CCN1 MRPL17 RPP25L ARMCX6 CACNA1S MPND DEPTOR CDK2AP2 PFDN4 PPP1R9B SH3BP5L NUP153 FXR2 TSN RING1 DAG1 SAV1 GNAS IRF2BP1 KAT8 SMARCD1 SNAPIN PPM1J ANKH SLC12A2 LRIG1 COL6A1 NFKBIA HIVEP2 ECHDC3 OSBP DHPS IRF2BPL TTC9 PTGES3 SORBS2 ANKRD16 RETREG2 HOXD1 LETM1 CLEC3B KIFBP MACROD1 EGLN2 DNAJA3 DYNLRB1 MIB1 C5orf24 TESK1 DCAF10 VKORC1L1 NMT1 AGFG2 HCFC1R1 SPARC DGAT1 ARL6IP4 PABPN1 PTGFRN LHFPL6 NOM1 YWHAH FAM47E-STBD1 INPPL1 AGPAT5 PPP6R2 TUBB4B SCN4B DDI2 FBXW4 NEURL2 EMC6 ANKHD1 TSG101 FASTK CITED2 CD63 NACC1 PDP1 TPM4 NSFL1C RANGRF NUCB1 SLC35F5 ADRA2C MAGEF1 TMEM259 GPN2 SMIM12 WNK1 LMAN2 LCMT2 LAMC1 WEE1 ERI3 ZBTB10 MKRN1 APBB1 FXN CNOT11 SFT2D1 GSK3A C9orf40 NUDC TNIP2 GLUD1 LAMTOR2 PAGR1 TBCD MTA2 TXNDC17 BRWD3 AKIP1 PDHA1 ABI1 WDR26 BTG2 PGAM1 FAM43B RDH14 ABCB6 PSMG1 BRD2 HCFC2 GOLGA4 RNF128 PEDS1 JOSD1 MYO18A CTR9 HMCES RPRD1A SWSAP1 COPRS CSRP1 ESRRA CRAT NOL3 NDUFB6 KLF6 RAB1B GPX4 CCNYL1 BAG2 NTF4 POP7 MRPL43 SLC35A4 HOMER2 GPC3 MAP2K2 BRD10 ATP5MC3 IGFBP6 CCNL1 PLEKHH3 GORASP2 ZBTB7B DNAJA2 ZNF70 CLTB TUSC2 SH2B2 PCED1A SNX27 MXD4 KLF15 SOCS7 C11orf68 SNAP29 PEX19 PHOSPHO2 PHAX SMARCD3 FEM1B CST3 HNRNPH2 SSR1 PDLIM3 STRIP2 NRDC IER2 PLPP1 ZNF503 TIMM8A IRAK1 CDK9 SOWAHB MAP3K10 LAMTOR1 SUPT5H ELL2 JMJD4 SNF8 FITM1 CCDC107 WDR25 EXOSC6 PTPA SLC9D1 FKBP9 GPAT4 APLP2 FUNDC1 MCL1 POLR3K ANKRD13C SEPHS2 PSMB6 TNPO3 RNASE4 SNTA1 SMTNL2 MPC2 TBC1D4 RPS19BP1 SCARB2 ST3GAL2 TINAGL1 TNKS2 LACTB CRKL KIAA0513 HBEGF CACNB1 MOCS3 CLPTM1 MTFMT MEMO1 OGDH BCL6B IVD CASZ1 SELENOM DDT BCL7C PIGY BCAT2 POLR2F PPTC7 RAB11A WDR13 ARMCX3 RAB18 FBXO9 FOXO3 FAM78A MUS81 ETFB TBC1D14 SDHAF1 ZBED5 FOXO1 UAP1 PAPOLA RAVER1 B4GAT1 CAPN15 PFKFB1 CD93 CTF1 CLTC GANC TGFBR2 SRPK3 USP5 BOLA1 COA6 THAP11 IFFO1 RBM42 SH2B1 DOHH OSTF1 TSLIG3A PPP1R26 ADO EXOSC4 FEZ2 MINDY1 CDC42EP2 SEL1L REPS1 RGCC TPST2 TRIM8 APBA3 TRIM72 GFOD2 GABARAPL2 USE1 FBXL4 EIF4EBP2 ABL1 NDUFS3 CACTIN SLC44A1 UTP3 CEBPD SYPL2 ZC3H14 RAB21 TLE4 TFPT BAG1 GRWD1 FKBP8 ATF5 PRPF31 CERT1 SH3BP5 RELCH ARIH2 ETFDH STIM1 RTF2 ENHO CDC42EP4 TRIM39 NOS1 DNAJB1 CSNK1A1 NRIP1 H1-3 FAS TRMT112 CCDC80 AHNAK KCNN3 FASN PRKAR2A VEGFA SLAIN2 ANKRD9 SYNPO2L YKT6 TMEM214 GOLIM4 SCN4A ATG12 SDHB NELFB SMAD7 C22orf39 SPCS2 CDS2 OTUD5 HMGN2 C1orf35 CCDC102A SRSF9 DLAT DUSP29 RRBP1 KY SLMAP PROB1 SRRT KIF3C NUDCD2 POPDC2 UBE2Q1 TDP2 MRPL9 BHLHE40 TYSND1 COG1 GADD45G VPS72 NUAK1 AKIRIN2 EGR1 PNPLA2 COX5B ABCD1 VPS37B BPNT2 DCTN3 LAMP1 MYOC FAM43A FAM167B PEBP4 MAZ ARL6IP6 MARCKS ZBTB16 ZSCAN26 ELAC2 PRKAG3 CTSA AKT1S1 VLDLR SPAG9 PSPC1 DTNBP1 ZNF696 SLC60A2 GFOD1 BRMS1L PLA2G12A LRRC8A GON7 ST13 FKBP4 TMEM243 DCAF7 CLPP PPP2R5A SGCA STARD7 NUDCD3 RASA1 RPL31 DCUN1D5 ENG LRCH4 ITM2B ATP6V0D1 OXSM CAT DR1 PIN4 SMPD1 ARAP3 MYOG TPM1 PHF23 CLIC4 BIN1 STARD10 HNRNPA3 CCDC85B DCUN1D3 NARS1 MPZL1 PLXNB1 AIFM1 TNNC2 SHARPIN TSHZ2 POLR1D PPP1R3D RRAS TASOR USP2 EMILIN1 METAP2 SLC43A2 AEBP2 NPEPPS DNAAF2 TBC1D16 RABEP1 TTC4 RRAGD ACSL1 XK IMP3 RHBDL1 PPP1R12B GARRE1 TMEM59 ARPC5 SCRN2 LIG3 FAM3A JPH1 CDC37L1 MDH2 SMPDL3B RAP2C SSPN ANGEL1 WAC FBXO11 SPR KCNS3 BYSL PPP1R15A

Column: 12864_2017_3719_MOESM8_ESM.xlsx-WB_peak_related_genes-Unnamed_10
Caption: peaks representing approximately 5,500 ~ 6,000 expressed genes among the three breeds (Additional file **8**)  data 6. m6A peaks and related genes in among three breeds. (XLSX 2851 kb)
Genes (1966): IGDCC4 ULK2 SLC16A8 APOE NFIL3 RNF121 ST3GAL2 TIMM50 PDE4B SBK1 GADD45G PBXIP1 BNIP1 CTU1 RFFL MRPS7 JAG1 TENT5C ANGPTL2 CISD3 PLK2 HK2 NRP1 MRM3 TCF15 FBXL19 ECE1 IRAK1 RREB1 PGM2L1 C5orf24 PLCD4 RANBP3 SHISA2 MAGI1 YJU2 WNT9A YARS1 TOR4A PRUNE1 GLG1 FURIN COL5A1 TINAGL1 RAPGEF1 DUSP7 PPP1R9B NSD2 THAP12 MLH3 MAN2A2 WAC PCYT1A ELAC1 ARL4D MCL1 FBXL12 TLK2 GALNT2 NUAK1 PYGO2 ANAPC15 ASB13 COA4 KLF6 RDH14 DDX56 TRIR SUMO3 CDNF SIN3B MEN1 ATP9A HDDC3 ASXL2 C1QTNF2 LIMK2 SUSD6 PCNX1 LHFPL6 BHLHE40 DGCR2 GFOD2 FITM2 ALS2 RGS3 VAPB MOCS1 RGS2 NTF4 BAP1 DNAJA4 YIF1B TP53BP2 CLMB TAB1 ST3GAL1 PHETA1 ZRANB1 TMEM129 MESD BSCL2 SH2D3C SCLY SLC25A44 WRNIP1 TMX4 BCL7C PQBP1 NXT1 GID8 ZBTB43 AMIGO1 KAT5 GSE1 CHCHD5 PSME3 TTLL1 ZNF652 KCTD2 EBP ACTR1A PRDM4 MTMR10 BAMBI PAFAH2 COLGALT1 SLC8A3 C12orf43 MEX3D GRAMD1A OGFOD3 PEAK1 ABHD1 VPS37C VGLL3 TBX3 PJA1 HAGH SMG7 LRRC32 FAM3A LDLRAP1 SCARA3 SMIM12 QPCTL SCN4A TSC22D3 UROS ULK1 ESS2 TBC1D16 SH3BP5 TBC1D25 SNRK CCDC88C RNF4 THAP11 KLHL22 HOMEZ CTSC APEX2 PPP4R3A SMYD5 ANKRD27 RBM15B TRIM3 TUSC2 C8orf82 LSM7 IQCC ZNF205 ZNF202 PIK3IP1 FAM167B SOCS2 ZNF274 MRPL40 PELO IKBKB CTR9 SLC67A2 MBD3 CDC42BPA VHL CCN1 E4F1 ZNF445 MKKS DAG1 PLEKHJ1 DAGLB HEY1 ZEB1 PAQR3 TMEM263 ZDHHC8 GPR153 BMP4 ANAPC7 EHD4 MRPL36 TENT4B TAF15 TXN2 ABL2 ACBD4 ZNF503 NEK9 ANGPTL4 MUSK CHKB LDLRAD4 FOXO1 ADNP PAQR6 PLOD1 EXOSC2 KHNYN GTF3C1 GSTZ1 COL4A1 KIF1C MRPS33 CUTC TACO1 ZNF692 RETREG1 SRSF4 ZNF496 KBTBD2 MRPL43 CNOT9 RRS1 ZNF628 TBC1D17 MECP2 DDIT4L CEBPG TBCB SYNRG CPXM1 KLHDC4 LAMP1 TMED4 EMILIN3 TMEM53 FEN1 TIMM44 DDX54 GGA3 ZNF263 CAPN15 CASP2 UBE2O HVCN1 EPC1 LARP4B TGM2 PRR14 ZDHHC7 UBE2G2 PHKG1 TRRAP RPL13 POFUT4 RRAD CACNA1S HDGF DDX20 ZFP36L2 TOMM40L ELOA NSUN5 SLC43A2 GPKOW EMC10 SLC22A23 CBARP DDX21 RPUSD1 SH2B1 BORCS6 CREBBP IKBKG PMM1 MRPS11 CNOT8 UBALD2 MSC NT5M SLC66A1 TBC1D20 CILP ADGRA3 ASB2 ETS2 CDH15 BTBD3 DDX55 CLEC14A SNTB1 XK TEN1 DYRK1B DDX47 GATA2 MTSS1 APPL2 TAPBPL PBX2 AP2A1 N4BP3 CITED2 FOXK2 COX19 DNAJB1 GEMIN7 MIA3 SNIP1 WTAP DHRS3 JOSD1 USP12 SLC9A7 C1orf50 TUBG2 TRIM68 MMACHC PDF TCEANC2 KDM5C SWI5 MRPS24 USP5 ZBTB7A PPP1R3E IRF2BPL TBCD PHF13 PSMD4 KDM8 TMEM160 ABCF3 VWA1 USP30 PGF ING1 SPSB4 ENTREP1 BBLN UBTD2 USP54 FBXO32 FAM131A C10orf71 RRAGC PPP2R5B TOR1A ASXL1 ARHGAP6 CUL9 FKRP IGFBP5 MAPK8IP3 NSD1 AFDN FAM43A HIVEP2 ZGPAT FAM78A SEMA6A TEAD3 ELP6 DVL1 CYB5D2 ZNF787 TMEM115 IGHMBP2 SIRT3 XPO6 ZC3H4 CSK LENG8 GIGYF2 GRB10 SLC29A1 TPCN2 LRP10 NR1H3 ZNF276 JAGN1 SOCS6 PNN SLC38A10 TEPSIN ARID5B RTF2 ANKH ZBED5 DIPK1B SGSM3 DUS1L MRC2 VPS13D KLF4 ZNF398 CST6 TEX264 KSR1 MED27 FBXO31 TTC33 PTH1R SIAH2 CDIP1 ZBTB17 SZRD1 LGI4 WNT4 POLR2E RALGDS EIPR1 EVI5L MON1B PLCG1 BLOC1S5 COG1 EMC8 BLOC1S2 COPS9 ANKRD28 THSD1 NRBF2 PDGFC KIAA2013 MSRB1 RHOT2 NOP2 TXNRD1 CKAP4 ZNF512 ITGA6 ABRA SDF4 PPFIBP1 CD83 TMUB2 SERPINH1 SIRT7 ZSWIM8 NOP14 ICMT WHAMM MCM3AP PMEPA1 SOD3 MAP3K11 SETX SENP6 MCFD2 MRFAP1 ZC3H12C CALML6 POP5 TNFAIP1 FAM222B TMEM100 OAF BLVRA JAM3 DAXX SCAF8 POLR3D YIPF3 C19orf53 ECHDC2 TYSND1 TRIM26 VAMP8 RAD9A SPRY2 AHDC1 RNF26 N4BP1 ZBTB34 DOLK CCDC9B NMT1 LACTB BAHCC1 SUPV3L1 GCK ZNF148 AP5B1 DICER1 ITGB1BP2 P2RY1 PCED1A GAS2L1 TENM3 GSTK1 SSR2 DUSP29 MED11 RRP15 TM9SF4 MICOS13 SLC25A45 CD2BP2 BAG2 HOMER3 MEF2D ZNF76 HYAL2 RGL1 MAPKAPK3 PITX3 RSF1 CXCL12 FIZ1 UQCC4 MRPL44 RNF185 UBP1 CRELD1 RASA3 SLC25A43 ACADS WDR45 CSNK1G2 TGFBRAP1 CACFD1 CNPY3 PRSS23 VCPIP1 ITPK1 LAMTOR1 MEOX2 NUP98 POLR1E IL17RA NR2F6 POP4 ZC3HC1 BSDC1 KIAA0513 CSKMT SLC38A12 PRCC A4GALT MRAS TRIM24 PFDN5 IRAG1 COL14A1 AFG3L2 TPRA1 RUNX1T1 FBXO21 CSE1L GRPEL1 SCAF4 CD82 INPPL1 EGR1 SYVN1 IZUMO4 GDE1 MAVS ACVR1B ISCA1 GALNT16 CHPF TUFM HOMER2 PDIK1L SLC25A28 ZDHHC12 KIRREL1 STAT5A METTL1 PPP2R5C NXN RELB SEMA3B LARP6 NUDCD3 EMC6 CCNK USF1 SLC25A36 WDR26 DUSP26 BTBD2 TMEM109 SLC25A34 TRAPPC5 ERCC4 TMEM43 KCNQ4 H2AX HMGN4 UBIAD1 B4GALT7 SPTB RPS19BP1 KCTD20 DOK1 IFT54 UBTD1 ERP29 KCNN1 RIPK1 LIMK1 NAXE SIDT2 RAB9A RAB35 HLX POLR1G ARHGAP24 KCNA5 RHOJ CUL1 SETMAR HSF1 ASRGL1 MMP11 BTG1 MXD3 HIRIP3 PEX5 MYBBP1A LEMD2 FOXK1 MRPS5 OLFML1 STK25 DEAF1 CBX7 TMEM145 SLC25A38 CLDN5 SMTNL2 JADE2 IFFO1 PI4KA ZNF213 DUSP10 NEU3 SH3PXD2A SIN3A CHD7 FRMD8 FN3KRP FITM1 TNS2 EP300 MCOLN1 PLCB3 LZTR1 EFEMP2 EXOSC6 STX5 LCLAT1 B3GNT3 FDPS RNASE4 FBLN5 PROSER2 BLTP2 NAIF1 KLHL21 SLC25A19 CLIC5 MORC2 MRPL21 LRRC8B CDC42EP1 BRD2 AMFR TM2D2 BOLA1 HSD17B8 NKAPD1 MACROD1 NEURL2 GLT8D1 CLIP4 CNP ZDHHC18 BRD4 CACNB1 SMUG1 HARS2 TFIP11 LRRC8A ARL2BP C1R LRIG1 BPNT2 ATP2B3 SPAG7 GPATCH4 ERBB2 LYPLAL1 E2F6 PPP1R12C UVRAG CFD PLEKHO1 PDE4D SH2B3 B3GALT6 BCL7A PC MYL5 GPER1 PLAAT3 RASGRP3 PDP1 C1QTNF5 NTMT2 ARHGAP35 CNPPD1 ZNF48 CTNND1 ZNF362 TARS2 JADE1 PRKDC CPXM2 CEP19 DIAPH1 EGFLAM JMJD6 STX16 LMF1 ARL16 ATP6V0E1 POLR2M SEC22C TACC2 NUP153 MGAT1 HTRA1 SEMA4D PPP1R26 TAPT1 PCDH1 CIC AAR2 WDR82 GPT TBC1D10B IFT38 CTNNA1 PPP2R5D AMBRA1 ATXN7L3 DNAJC18 B3GALT4 MARVELD1 DEDD2 SLC2A8 GPANK1 ZHX2 DHX36 VPS26C MMP14 CSGALNACT2 TRIM27 YPEL3 PTMA MKRN1 KTI12 HRH1 CCDC6 TMEM9B SWSAP1 UTP3 PPP1R3D TSPAN14 AKAP8L CYP1A1 COG8 NT5C3A FAM131C KLHL12 CTIF RAB24 CRTC2 RRAS CARNS1 GABARAPL1 UBE3B ZBTB11 SLC29A2 FBXO42 NPR1 LRCH4 C2CD2 SFT2D3 TRAF2 CA14 MCAT GALNT1 CYB561D1 DDR1 CTCF MIER3 MIDN ERAL1 PMF1 PRPF38B RCC1 MXD4 TAF8 SDF2 XRCC6 LDB1 SELENOM GRPEL2 PEAR1 TUSC1 ZNF703 ADCY2 MAGIX MKNK1 PECAM1 PPARA TBC1D1 CRY2 ENHO LAMTOR2 NANOS1 RAMP1 BTBD9 METRNL OTUD7B CDAN1 GRIPAP1 POLR1A TOMM40 SMPD4 ATRN NDUFAF3 PCSK7 CRAMP1 ZBTB10 NEO1 PCDH12 CCDC85B EGFL7 ABLIM1 METTL13 PURA SH3GLB2 MRPL16 SRM AGAP1 COX6A2 WDR55 SYNJ2BP WFIKKN2 MRPS26 VEGFA NOLC1 IRGQ POLR3GL CCDC102A ST6GALNAC2 ACKR3 TADA2B EIF4ENIF1 SUMF2 WASHC1 SLC25A25 NOL6 KLF9 FTSJ3 VPS11 BACE1 EIF4EBP1 AP5S1 RASIP1 NPLOC4 NRDE2 SNRNP35 HES6 SNAP29 OTUB1 BLOC1S4 DDRGK1 CHLSN MOCS3 MYOG TMEM8B POFUT1 PHLPP1 NET1 POLE3 RBM38 ISG15 CD93 COPS8 ACVR1 EMILIN1 SNF8 ELOF1 AKIP1 NAT9 GFOD1 FBXW7 USP4 STK11 EHBP1L1 LMAN2L ABHD12 CYBC1 EIF3A C1QA LENG1 CBFA2T2 HSPA2 DENND2B COPS3 URGCP G0S2 MAMSTR SLC25A29 RNF122 ALPK2 VPS9D1 HOXD8 RCAN1 USP24 SCARA5 KCNA7 SOWAHB SAP30L WDR47 RCC1L XPC ZNF282 ZNF518B ADPRS RBM4B AP4B1 GADD45B TBC1D9B ADPRHL1 TRAP1 EFTUD2 DAGLA ICOSLG C1orf74 KHSRP PLAT EGLN2 TIMM29 ZBTB18 TRABD MEA1 CAMSAP1 ARHGEF3 ZRSR2 ZFP64 TAF5L CPTP PSKH1 RAMP3 RABGEF1 WDR5 SMYD4 KLHL29 DAB2IP PPP1R3B CHMP6 RPS6KB2 LRRC14 ZFTRAF1 MAFK CAPN1 NHERF2 TMEM259 ASB1 CNKSR3 DCUN1D3 PCNX3 VPS18 ZNF598 TIMM13 COG4 PSEN1 NTMT1 HPS6 RIC8A PCGF2 AGAP3 TRIM47 SYMPK ADRA2C PXDC1 RARA CCAR2 SGMS1 CREB1 ID1 PPP6R2 LRP6 LMF2 UBQLN4 METTL21A MRPS34 HSPB3 PSMD13 DDX42 TMEM42 LARP1 BHLHE41 DBNL IGFN1 TBL2 SNX19 EHD1 HTATSF1 CAMSAP2 PODXL2 STX17 CHTOP NARF FZD7 TELO2 CNKSR1 NPEPL1 RILP ATXN7 FAM180A UNC45A EGLN3 ENG CPED1 TNIP2 CCM2 ZNF335 USP2 THRB OLFML2A CELF1 UBE2L3 PPP1R3G DNAJC3 CORO6 CDIPT ELMOD3 FBXW2 PDZRN3 TFPT SYNPO2L SLC35A4 SLC16A1 MED9 OTULIN KDM1A ZNF281 RAB3GAP1 STARD7 TMUB1 WDTC1 LHFPL2 TRAPPC2L NUDT1 FGL2 ATP8B2 STIM1 PAGR1 CORO2B STARD3 RTL6 TNFAIP3 TAF4 FAAH THY1 OTUD4 PARS2 DTNBP1 QRICH1 PKIG SRF LHPP TTL METAP1D TMEM186 TPRG1L SECISBP2L SLC7A2 HEXIM1 NACC1 PTOV1 CLUH ZNF428 DDX49 MED18 ALS2CL AP5Z1 YAE1 SNUPN CNOT11 RAPGEF2 SGK1 CALR ST8SIA2 ALKBH3 DERL1 GPAT4 PHPT1 STK35 C1QC DNAJB2 FDX2 SUPT4H1 ITGB1BP1 CUL4A ARMC1 TMEM200B METTL14 CRIM1 SLX9 MAP4K4 KLHL25 NAXD CDK9 MRTFA MARCKS DEDD SLC9A5 ZNF641 VPS53 IL10RA IKZF2 RING1 TARBP2 PAF1 AUTS2 ZBTB12 TOR1AIP1 STAU1 SOCS3 STX6 NSUN2 TFEB SLC10A3 FAM20B TM7SF3 DDI2 ATN1 FDXR KCTD10 RHOB UBALD1 SDHAF1 BYSL P3H3 TECPR2 SPRING1 ANKRD39 FZR1 IL4R ZNF71 NUBP2 COMMD9 NAPA ETFB NUP62 TMEM204 CTNS TRIM41 CLN8 PDE7B NSRP1 POLR3F ALG12 KCTD11 KAT6A RHBDD3 FAM217B NUDT18 PLEKHG3 MRPL14 BICRA PTPN21 NAGLU HDIP1 CHST12 SSH3 FRMD4B ATXN1 HES1 PRP4K SCAF1 RGL2 RND3 ABL1 ZNF410 TMEM175 LIFR MXRA8 SLC35F6 EXOC7 FBXO28 CIAO3 PODN ARMC5 PRICKLE3 NAA40 FPGS THAP1 DHCR24 OLFM1 FBXW4 ABRAXAS2 ASB6 CREBZF TXNL4A DEPP1 TRIM8 CTF1 CLCN1 BRAT1 IMP3 THTPA NOB1 SMIM8 TEAD4 FAF1 SPPL3 CD33 ZNF830 CDC42BPB ANTKMT MACF1 ATG13 THBD WBP1L SCO1 ZNF697 ZNF576 SYBU TNFRSF1A SEPHS2 CLEC3B HCFC1R1 ACBD3 DUSP23 SEMA3G ENDOG ING2 SSU72 CCDC69 TRIM7 RETREG3 GDF9 RAB22A PIK3C2B PIGU CDK10 AVPI1 PKN2 PTX3 TXNDC15 RAB20 PRPF31 USP39 CFAP410 POLR3K RPS6KA2 ZNHIT3 ASB10 MTSS2 HPS4 PEMT DGKZ LUC7L NEU1 DOK5 ABRAXAS1 TIA1 CDCA4 IRS1 AIMP2 RRBP1 TMEM177 GRWD1 MYOC CYP2U1 AQP3 TERF2 TSLIG3A PLPBP RIC1 MRPS2 ACTR8 CTXN3 RBM17 CLK3 TRIM39 SCAND1 TSPYL1 RABIF MSANTD4 RNF144B LRRC41 CCN2 SERTAD2 ADPGK LRFN3 SCARF1 LRRC20 LRRC8E TREX2 PAPOLB TIGAR INIP RALBP1 ZHX1 GNA11 FASTKD5 YAP1 SLC16A5 MMP15 MIF4GD MAF1 GNA12 PYM1 DHX34 MON1A DTX2 CNN1 TSPAN17 ARID1B GDPGP1 KLHL28 RBM20 HCFC1 CHD2 TTYH3 CEBPD TAL1 SLC41A3 MEDAG ZBTB9 OGFOD1 TMA16 EML4 LRRC42 TMEM214 LMAN2 IRF1 C11orf68 KLF7 TAX1BP3 ADAMTS15 SACK1G OSBP SERTAD3 SLC35E1 INSYN1 ADIPOR2 DEF8 MFSD11 GOSR1 ADI1 B4GAT1 GLIS2 TBCC SLC2A4 LIN54 DOCK9 C7orf25 PPAN HEXD PNKP SLCO5A1 MAP2K6 UBE2J2 MUL1 KCNT1 DPP7 MMAB ERLIN2 MCRIP2 SOBP CDC42EP2 CTBP2 PI4K2A WDR91 INTS11 LSG1 PLXND1 GDI2 MRPL32 EXTL3 GSKIP FAM43B PALS1 FXN BAZ1B ARHGAP21 PTGFRN MRPS27 GCHFR SART1 SLC22A5 ERN1 AKTIP NOTO FDFT1 NR2F1 JOSD2 CYTH1 KAT7 RRP7A SNRNP70 FOXN3 ACTMAP ICAM1 TLNRD1 PPP1R16A HARS1 ECI2 UBD RUNDC1 LBX1 GEMIN6 ACVR2A NME2 FEM1B UQCC3 KBTBD4 PCBP4 ZNF366 GPRC5C PIP4K2A POPDC2 SLC68A1 FZD4 MEGF8 WDR6 MAP3K3 TCEAL8 ABHD11 NOSIP GRK3 HOXC6 KLF13 B4GALT5 MDM4 ZDHHC14 HDAC4 MICAL3 ATPAF2 RTF1 DHX8 CNNM4 CD14 MAP4K2 HOGA1 GLI4 TOR1B TRADD TMED9 RPP40 TFE3 ZNF777 LRP12 CHMP1A POLR1D DELE1 TSR3 ARX MRPL28 GATD1 EDC3 ALKBH6 GPC1 PER1 ADCY1 RNF157 DYRK2 RGMA CTDSP2 NKAIN1 RABL6 WDR4 MGMT ANKIB1 RPP14 VPS37B MAPT PPARD CIPC ZNF174 PSMG4 POLR2C BCAM RAB11FIP3 PRPF19 MTMR1 PICK1 SETD5 AP1G1 DYNC2I2 TBX15 LRP3 DAAM2 FN3K BCL2L13 ZNF526 GAB2 SLC25A37 ACP2 THBS1 ZBTB2 DESI2 ERLIN1 HOXD9 AKAP8 FAM53B CMTM6 GGT5 CCNQ EHD2 TRAK2 GADD45GIP1 SLC5A6 KCNQ5 ANKRD9 ZNF511 PLIN5 EXOSC4 GNB1L RPL13A TBC1D13 H1-3 RPP25L ZFAND2B UBE2Z TRIM65 PFKFB4 MYLK2 TMEM132A BCCIP ADRB2 HOXA7 ROGDI IL13RA1 MRPL38 MAP2K4 PSMG3 KMT2A EXT2 MAPK12 POLR3E ZNF839 CHST14 LIN52 LMO2 HS6ST1 HMGCL FOXO3 POMGNT1 ADGRL2 ADO ACVR2B EN1 THOP1 ZDHHC5 KDM7A YJU2B PPM1F DRAP1 MTOR PPM1G NTHL1 AXIN1 CD99L2 BRMS1 CCDC9 CD34 SYNE2 EWSR1 ECHDC3 OSR2 IL17RC PMVK MBTPS1 EIF4G1 TIAM2 FUT1 LTO1 INSIG1 ABCF1 GATAD2A DCAF10 TBL1Y AVEN ARMC6 ANKRD16 CCDC149 ACTR5 TRIM66 ALDH5A1 MRM1 KLHL33 DDX31 PUF60 PPP1R10 RNF19B RANGAP1 LRRC47 ZER1 PPP1R15A RAE1 CANT1 EVA1C SEMA3C KLHL18 NIBAN1 ELOVL1 EMSY RHOBTB2 ATG14 HSF4 SOX17 HDAC6 ZFTA TMEM80 PANX2 LMO4 DOHH ZNF524 ABHD17A CCNJ SCAP ZDHHC3 TRAK1 CDR2L ZBTB47 BICRAL TIMM22 BCL2L2 RRP8 D2HGDH GGACT CHST10 KLHL30 PEX14 RALB MYH9 TP53RK CEP164 PRMT1 PITPNM1 SLC16A3 WDR45B CDS2 SYT12 EFNA1 IFNGR1 E2F4 DVL3 SPRY1 APBB2 PNPLA2 KY DNM2 GCC1 TMEM120B BMP6 RPRD2 OXTR NUMA1 COA3 ZNF395 C1orf174 NUDT2 GPR146 ATF5 YWHAG ERMARD MID1IP1 HEXIM2 LNX2 GLYR1 STARD10 BEST3 TMEM185A BET1L PIAS4 BCAR1 SPRY4 SIX4 AEN DEPTOR PIGQ CD248 ETV3 MPI SAT2 NAA10 MIER2 RETREG2 RNF145 DPM3 ZNF70 RAB11B CLINT1 DFFA RUSC2 KDM4B AKT2 SUPT7L NIPBL MYO18B CRAT MAST2 WDR33 SMO TNXB LTBR ZNF283 MIB2 POLR3A NISCH FUNDC2 LYSMD1 SIX2 ARHGAP25 TAF11 SPOP PLEKHO2 IRF2BP1 TMEM63A SLC15A4 EFNB2 PITPNM2 TNIP1 UNKL KLHL26 ATF3 CDC42EP4 PRKRIP1 RAB11FIP2 B3GAT3 APOA1 RNF135 ELMO2 NR1H2 CCDC51 ADCK2 SAC3D1 ZNF134 INTS3 RPP38 RLF SAP30BP RBM22 POGZ P3H1 FHIP2B SMAD2 SLC25A20 COL6A2 PHLDA3 NUDT14 INO80E MRPL54 PABPN1 PAK1IP1 KCNB1 TMED1 EXOC4 NELFB ARRDC2 PHRF1 PRADC1 REXO4 BRWD3 TMEM184A MRTO4 ASB8 TPPP3 SYNC ANKRD40 KCNJ2 AEBP1 MEF2A PLEKHA8 ZCCHC14 TSKU HNMT AIP SYNJ1 SGCD HINT2 PEG3 ACAD9 PUS1 IP6K1 TESK1 SNRPD2 GALNT11 SEMA6D EPM2A RCSD1 TENT5B BCL9 AGPAT2 RNF146 PODXL NSMCE3 TRIM55 PI4KB NAT10 CAVIN3 TRAPPC12 TSHZ1 ILF2 YWHAH SYDE1 CLCN3 S100B LINGO1 COQ8A KCNH2 ACAA1 CYP27A1 C19orf47 NDUFS6 SPHK1 DLGAP4 OTUD5 ZDHHC1 MLXIP CDKN2C CYB5B RHBDF2 MAU2 GJA4 ACIN1 LETM1 UPRT C22orf39 TTYH2 NECAP2 RXRB XIRP1 TET2 SASH1 TRIB1 GINS2 SUPT5H PENK CSRP1 SRP68 ATG2A CC2D1A TTC9 IER2 ZNF408 CTDSPL JUNB MRPL46 CBFA2T3 UROD ACTR2 CLPP PLEKHH3 PINX1 UBE2QL1 ZNF768 ZNF438 PROB1 TIMM8A NDUFA10 WDFY1 NEDD4L PPP1R8 FAM171A2 HP NFKBIL1 EPS8L1 BRF2 RNF217 DAZAP1 MFN2 ARF6 STN1 VPS51 KCNJ11 GUCD1 FAM50A BNIP3 SATB1 TRNP1 STOML1 LMTK2 WIPI2 NOL3 NIBAN2 MICU1 FAM180B SLC35E2B UQCC1 PGGT1B RIC3 PDE7A PM20D1 KLF16 IAH1 SFRP2 DNASE1L1 PRMT2IP BTBD7 CCDC124 GRK2 NCLN CHD9 LZIC SCYL3 KMT2D INKA2 PEDS1 CHERP RTCB ARHGEF15 RBFA TRNAU1AP SERTAD1 TSEN34 KNOP1 AQP4 GAB1 SEMA6C CSRNP1 MRPL9 C19orf25 LRRC30 RFLNB GLRX5 CCDC71 HOXD4 CCNY ADM FAM171A1 PACSIN2 ALKBH5 TMEM141 CDK13 MAFB ITPKC POP7 PLEKHF1 AARS2
